Source: Rummagene, which extracts columns of genes from supplementary tables. Genes are given as human symbols even where the study used another organism, and not in the table's order.

Genes (39): ADD3 ATP5MK ATR CTNNA1 CTNNB1 DCTN2 DLG1 EHBP1L1 EPB41 EPB41L2 FANCD2 FLNB FLOT1 GDI1 GDI2 GPHRA GPHRB HEATR1 IPO8 ITPR3 LYN MICOS13 MPRIP MTOR PKP2 PLEC PPP6C PRAF2 RPL10 RPL38 RPS2 SEC16A SPTAN1 SPTBN1 STOML2 TNPO1 VPS13A VPS13C WDR45
Column: JCB_202304042_DataS1.xlsx-3-Significant_Hits_TE_vs_TA-Unnamed_10

Paper: PMC10868123
